Paper: PMC9536645 (part 5 of 15)
Gene lists read by software from the paper's tables and supplementary files (Rummagene). Names were converted to human gene symbols, whatever the organism studied; row order is not kept.

Column: ppat.1010867.s017.xlsx-S7_File_sheet_H-Upstream_Regulator
Caption: and 4 dpi showed a negative z-score for tocilizumab (Fig 4C, Biological drug; and **S7 File**)  Upstream Regulator annotations enriched in DEG lists.(XLSX)  Click here for additional data file
Genes (1292): A2M, ABCB4, ABCB7, ABCG2, ABL1, ABL2, ACACA, ACADS, ACE, ACKR3, ACLY, ACOX1, ACP3, ACSL4, ACVRL1, ADA, ADAM12, ADAM17, ADAM9, ADCY7, ADCYAP1, ADCYAP1R1, ADIPOQ, ADORA2A, ADORA2B, ADRA1A, ADRA1B, ADRA1D, ADRB1, ADRB2, ADRB3, AGR2, AGRP, AGT, AGTR1, AGTR2, AHR, AIMP2, AK1, AKT1, AKT2, AKT3, ALDH1A2, ALDH2, ALDH3A2, ALDOA, ALKBH1, ALKBH7, ANG, ANGPT2, ANXA1, ANXA2, ANXA7, APC, APEX1, APLP2, APOA1, APOC1, APOE, APP, AQP4, AR, AREG, ARHGAP31, ARHGAP5, ARHGDIA, ARNT, ARRB1, ARRB2, ASXL1, ATF1, ATF2, ATF4, ATF6, ATG5, ATG7, ATIC, ATM, ATP2B2, ATP5IF1, ATP7B, ATXN2, ATXN3, AXL, BACH1, BACH2, BAG1, BARD1, BARX2, BAX, BCL2, BCL2L1, BCL6, BCOR, BDNF, BGN, BHLHE40, BID, BIRC5, BLACAT1, BMAL1, BMI1, BMP10, BMP2, BMP4, BMP6, BMP7, BMPR2, BMX, BNIP3L, BRAF, BRCA1, BRD1, BRD2, BRD4, BRD7, BSCL2, BSG, BTG2, BTK, BTNL2, C1QA, C5, CA9, CAB39L, CALCA, CAMP, CAPN3, CARM1, CASQ2, CASR, CAT, CAV1, CBX5, CBX7, CCL5, CCN1, CCN2, CCN3, CCN5, CCNA2, CCND1, CCNE1, CCNK, CCR1, CCR2, CD2, CD24, CD274, CD28, CD300LF, CD36, CD38, CD3E, CD40, CD40LG, CD44, CD9, CDC7, CDC73, CDH1, CDH11, CDK19, CDK2, CDK4, CDK5R1, CDKN1A, CDKN1B, CDKN2A, CDKN3, CDON, CEBPA, CEBPB, CEBPD, CETP, CFLAR, CFTR, CGA, CHEK2, CHI3L1, CHRM1, CHRM3, CHUK, CIC, CIITA, CIP2A, CISH, CITED1, CITED2, CKAP2L, CKS1B, CLDN7, CLOCK, CLPP, CMA1, CNOT7, CNPY3, CNR1, CNTFR, COL18A1, COL4A3, COL5A1, COL6A1, COLQ, COMMD1, COP1, COPS5, COX6A2, CPAP, CPEB3, CPT1B, CPXM1, CR1L, CREB1, CREB3, CREB3L2, CREBBP, CREBZF, CREM, CRK, CRP, CRTC1, CSDE1, CSF1, CSF2, CSF2RA, CSF2RB, CSF3, CST5, CTBP1, CTH, CTNNB1, CTSB, CTSG, CUEDC2, CUL4B, CUL7, CUX1, CX3CL1, CXCL12, CXCL5, CXCL8, CXCR3, CXCR4, CYB561A3, CYP2E1, CYTH1, CYTH3, DAP3, DAPK1, DBI, DCN, DDB2, DDIT3, DDIT4, DDR1, DDR2, DDX20, DDX3X, DDX5, DEF6, DGCR8, DICER1, DIDO1, DKC1, DLG4, DLL4, DLX4, DMD, DNAJA3, DNAJB6, DNMT1, DNMT3A, DNMT3B, DOT1L, DRAP1, DRD1, DRD2, DSCAM, DSCAML1, DSP, DUSP1, DYRK1A, DYSF, E2F1, E2F3, E2F4, E2F6, E2F7, E2F8, EAF2, EBF1, EBI3, ECD, ECSIT, EDN1, EDNRA, EED, EFNA1, EFNA3, EFNA4, EFNA5, EGF, EGFR, EGLN1, EGLN3, EGR1, EGR2, EHD2, EHF, EIF2AK3, EIF2S1, EIF3E, EIF3M, EIF4E, EIF4E2, EIF4G1, EIF4G2, ELANE, ELAVL1, ELF1, ELK1, ELK3, ELK4, ELL2, ELOVL3, ELOVL5, ENC1, EOMES, EP300, EPAS1, EPHA2, EPHB1, EPHB4, EPO, EPOR, ERBB2, ERBB3, ERBB4, ERCC3, ERCC4, ERG, ERN1, ESR1, ESR2, ESRP1, ETS1, ETS2, ETV1, ETV4, ETV5, EWSR1, EXOSC10, EZH2, F10, F2, F2R, F2RL3, F3, F7, FAAH, FAM3B, FANCC, FANCD2, FAS, FASLG, FAT1, FBN1, FBXL5, FBXO25, FBXO32, FBXW7, FEV, FGF1, FGF10, FGF19, FGF2, FGF21, FGF7, FGF8, FGFR1, FGFR2, FGFR3, FGFR4, FH, FHIT, FICD, FKBP10, FLCN, FLI1, FLT1, FLVCR1, FMR1, FN1, FOLR1, FOS, FOSB, FOSL1, FOSL2, FOXA1, FOXM1, FOXO1, FOXO3, FOXO4, FOXP3, FREM1, FREM2, FTH1, FTMT, FUS, FZD5, FZD7, FZD8, GABARAP, GABARAPL1, GABARAPL2, GABPA, GABPB1, GADD45GIP1, GAS2L3, GAST, GATA1, GATA4, GATA6, GATAD2B, GBX2, GCG, GCH1, GCLC, GCLM, GCNT1, GDF15, GDF2, GDF9, GDNF, GFI1, GFRA2, GH1, GIMAP1-GIMAP5, GJA1, GLDN, GLI1, GLI3, GLIS2, GNA12, GNA13, GNA14, GNA15, GNAQ, GNRH1, GNRH2, GPER1, GPI, GPR37, GPX1, GPX4, GPX5, GRB2, GRHL2, GRIP1, GSN, GSR, GSTO1, GTF2I, H1-2, H2AX, HACE1, HAND2, HAO1, HAVCR1, HBEGF, HDAC1, HDAC2, HDAC3, HDAC4, HDAC5, HDAC6, HDGF, HELLS, HEXIM1, HEY1, HGF, HHEX, HIC1, HIF1A, HIF1AN, HIF3A, HINT1, HIPK1, HIPK2, HLTF, HLX, HMGA1, HMGB1, HMGB2, HMGXB4, HMOX1, HNF1B, HNF4A, HNRNPA2B1, HNRNPAB, HNRNPH1, HNRNPR, HNRNPU, HOXA10, HOXA13, HOXA4, HOXA5, HOXA9, HOXB5, HOXD3, HR, HRAS, HRG, HSD11B1, HSF1, HSF2, HSP90AA1, HSP90B1, HSPA5, HSPA9, HSPG2, HTATIP2, HTR2A, HTT, IBSP, ID3, IDH1, IFNA2, IFNG, IFRD1, IFT57, IFT88, IGF1, IGF1R, IGF2, IGF2BP1, IGF2BP3, IGFBP1, IGFBP2, IGSF11, IKBKB, IKBKG, IKZF1, IKZF3, IL10, IL10RA, IL11, IL13, IL15, IL17A, IL17RA, IL18, IL1A, IL1B, IL1R1, IL1RAP, IL1RN, IL2, IL21, IL22, IL24, IL27, IL3, IL31, IL33, IL33R, IL4, IL5, IL6, IL6R, IL7, IL9, IL9R, ILF3, ILK, ING2, INHA, INHBA, INHBB, INS, INSIG1, INSIG2, INSR, INTS11, IPMK, IREB2, IRF2, IRF2BP1, IRF4, IRF6, IRF8, IRS1, IRX1, ISLR, ITCH, ITGA1, ITGA11, ITGA3, ITGA5, ITGAV, ITGB1, ITGB3, ITGB6, JAG1, JAG2, JAK2, JDP2, JUN, JUNB, JUND, KAT2A, KAT2B, KDM1A, KDM2B, KDM3A, KDM3B, KDM5A, KDM5B, KDM8, KDR, KEAP1, KIT, KITLG, KLF11, KLF2, KLF3, KLF4, KLF5, KLF6, KLF9, KLK4, KNG1, KRAS, KRIT1, KRT14, KRT19, LAMC1, LAMTOR1, LARP1, LCK, LCN2, LDB1, LDHB, LDLR, LEF1, LEP, LGALS3, LGR4, LGR5, LIF, LILRB1, LIMS1, LIMS2, LIN28A, LIN28B, LIPE, LLGL2, LMNA, LMNB1, LMO2, LONP1, LOX, LPA, LRIG1, LRP1, LRPPRC, LTA, LTBP4, LY6E, LY6K, LYL1, MACROH2A1, MAD2L2, MAFG, MAFK, MAP2K1, MAP2K5, MAP2K7, MAP3K1, MAP3K12, MAP3K3, MAP3K5, MAPK1, MAPK14, MAPK15, MAPK3, MAPK7, MAPK8, MAPK9, MAPT, MASTL, MAT1A, MAX, MBD2, MBNL1, MBOAT7, MBTD1, MC4R, MCAM, MCM7, MCPH1, MCRS1, MDGA2, MDM2, MDM4, MECP2, MED1, MED16, MEF2C, MEF2D, MEOX2, MET, METTL14, METTL3, MFAP2, MGAT1, MGAT5, MITF, MKNK1, MLXIPL, MMP1, MMP11, MMP12, MMP3, MMP9, MNT, MOAP1, MRPL12, MRPL14, MRTFA, MRTFB, MSTN, MSX1, MSX2, MTG1, MTOR, MTUS1, MUC1, MXD1, MXI1, MYB, MYBL2, MYC, MYCBP, MYCL, MYCN, MYD88, MYL2, MYLIP, MYOC, MYOCD, MYOD1, MYOG, MYT1, NAALADL2, NANOG, NCAM1, NCOA3, NDRG1, NEDD9, NEIL2, NELFB, NET1, NEUROG1, NF1, NFAT5, NFATC1, NFATC2, NFATC3, NFATC4, NFE2L1, NFE2L2, NFE2L3, NFIC, NFIX, NFKB1, NFKB2, NFKBIA, NFU1, NFYA, NFYB, NFYC, NGF, NKX2-1, NKX2-3, NKX2-5, NKX3-1, NLRX1, NMB, NME1, NME3, NMU, NOCT, NONO, NOS1, NOS2, NOS3, NOSTRIN, NOTCH1, NOTCH2, NOX1, NOX4, NPC2, NPPA, NPS, NR1D1, NR1H3, NR1H4, NR3C1, NR3C2, NR4A1, NR4A2, NR4A3, NRAS, NRCAM, NRF1, NRG1, NRG2, NRL, NSD1, NSD2, NSUN3, NSUN6, NT5E, NTF3, NTRK1, NTRK2, NUDT21, NUMB, NUMBL, NUPR1, OCLN, OGA, OGT, ONECUT1, ONECUT2, OPA1, OSCAR, OSM, P4HB, PA2G4, PACS1, PADI2, PAEP, PAF1, PAK1, PAK2, PAK4, PARK7, PARM1, PARP1, PARPBP, PAX3, PAX5, PAX7, PBRM1, PBX2, PCBP1, PCLAF, PCM1, PDCD4, PDE6B, PDGFB, PDGFRA, PDIA6, PDK4, PDX1, PEBP1, PELP1, PFDN5, PFDN6, PGF, PGR, PHB1, PHF12, PIK3CA, PIK3R1, PIM1, PINK1, PIP5K1A, PITHD1, PKD1, PKM, PKNOX2, PLA2G10, PLA2R1, PLAGL1, PLAGL2, PLAU, PLAUR, PLCG1, PLEKHM1, PLG, PLIN1, PLIN5, PLK1, PLN, PML, PNN, PNPLA8, POLG, POLR2A, POLR2M, POMC, POR, POU2F1, POU2F2, POU5F1, PPARA, PPARD, PPARG, PPARGC1A, PPARGC1B, PPBP, PPIG, PPM1A, PPP1R13L, PPP1R1B, PPP2R2A, PPP2R5B, PPP3CA, PPP3CB, PPP3R1, PRDM1, PRKAA1, PRKAA2, PRKAG3, PRKCA, PRKCD, PRKCE, PRKCG, PRKCZ, PRKG1, PRKG2, PRL, PRMT1, PRNP, PROC, PROKR1, PROM1, PRR11, PSEN1, PSEN2, PSMB11, PSMD10, PSME3, PTCD1, PTEN, PTGER2, PTGS2, PTH, PTHLH, PTK2, PTK2B, PTP4A1, PTPN11, PTPN3, PTX3, QKI, RAB1B, RAB7A, RABL6, RAC1, RAC2, RAD21, RAF1, RALA, RALBP1, RAMP3, RAPGEF4, RARA, RARB, RASGRF1, RASSF1, RASSF10, RASSF5, RB1, RB1CC1, RBBP8, RBM38, RBM5, RCE1, RELA, RELB, RET, RETN, RETNLB, RFX1, RFX5, RGS2, RGS4, RHO, RHOA, RHOJ, RICTOR, RING1, RNF111, ROCK1, ROR1, RORA, RPL5, RPS14, RPS15, RPS19, RPS6, RPS6KA4, RPTOR, RRP1B, RUNX1, RUNX2, RUNX3, RUVBL1, RUVBL2, RXRA, RYR1, S100A2, S100A4, S100A8, S100A9, S100B, S1PR2, S1PR3, SAA1, SAFB, SATB1, SAV1, SBDS, SCAP, SCGB1A1, SCUBE3, SCX, SDC2, SDCBP, SEL1L, SELENOS, SELP, SELPLG, SEMA3D, SEMA3F, SEMA7A, SENP2, SERPINE1, SERPINF1, SERTAD1, SET, SETD2, SFN, SFRP1, SFRP2, SFTPA1, SFTPC, SGPP2, SH3TC2, SHC1, SHH, SHOX, SIAH1, SIN3A, SIN3B, SIRT1, SIRT3, SIRT6, SIX5, SKIL, SKP2, SLC13A1, SLC22A5, SLC29A1, SLC2A1, SLC39A9, SLC48A1, SMAD2, SMAD3, SMAD4, SMAD7, SMARCA4, SMARCB1, SMARCE1, SMO, SMOC2, SMPD1, SMURF2, SMYD1, SNAI1, SNAI2, SNCA, SNED1, SOCS3, SOD1, SOX11, SOX2, SOX4, SOX7, SP1, SP100, SP110, SP2, SP3, SPARC, SPDEF, SPHK1, SPI1, SPP1, SPRR3, SPRY1, SPRY2, SPTLC2, SQSTM1, SRA1, SRC, SREBF1, SREBF2, SRF, SSPN, SSRP1, ST6GAL1, STAT1, STAT2, STAT3, STAT4, STAT5A, STAT5B, STAT6, STEAP3, STIM1, STK11, STK3, STK4, STRAP, STUB1, STX2, SUCNR1, SUCO, SULF2, SULT1E1, SUMO2, SUMO3, SUPT16H, SUZ12, SVIL, SYVN1, TAC1, TAF1, TAF10, TAF4, TAF9, TAL1, TAS1R3, TBX2, TBX5, TCF12, TCF3, TCF4, TCF7L1, TCF7L2, TCL1A, TCOF1, TEAD1, TEAD2, TEAD3, TEAD4, TERF2, TERF2IP, TERT, TFAP2A, TFAP2B, TFAP2C, TFAP4, TFF3, TFPI, TFRC, TGFA, TGFB1, TGFB2, TGFB3, TGFBR1, TGFBR2, TGM2, THBS1, THBS2, THBS4, THRB, TIA1, TIAM1, TIMP1, TIMP3, TINCR, TLCD3A, TLE1, TLE3, TLR4, TMSB4X, TNC, TNF, TNFAIP3, TNFRSF11B, TNFRSF1A, TNFRSF8, TNFSF10, TNFSF11, TNFSF12, TNFSF13, TNFSF13B, TNRC6A, TOB1, TOP2A, TP53, TP53BP1, TP63, TP73, TPH1, TRAF7, TRAP1, TREM1, TREM2, TRIB3, TRIM2, TRIM24, TRPM2, TRPS1, TRRAP, TSC1, TSC2, TSC22D1, TSLP, TUG1, TWIST1, TWIST2, TWNK, TXN, TXNIP, TXNRD1, UBA1, UBE4B, UBQLN2, UBR1, UCHL1, UCP1, ULK1, UPF1, UQCC3, USF1, USF2, USP8, UTRN, UXT, VANGL2, VCAN, VCL, VCP, VDR, VEGFA, VGLL3, VHL, VIPR2, VLDLR, VTN, WBP2, WDFY2, WDR82, WNT1, WNT3A, WNT5A, WT1, WWC1, WWTR1, XBP1, XDH, XIAP, XRCC5, YAP1, YBX1, YBX3, YWHAG, YWHAQ, YY1, ZBED1, ZBTB16, ZBTB17, ZBTB7A, ZBTB7B, ZDHHC2, ZEB1, ZFP36, ZFP57, ZFPM1, ZMYND10, ZNF106, ZNF350, ZNF652, ZYX

Column: ppat.1010867.s017.xlsx-S7_File_sheet_I-Upstream_Regulator
Caption: and 4 dpi showed a negative z-score for tocilizumab (Fig 4C, Biological drug; and **S7 File**)  Upstream Regulator annotations enriched in DEG lists.(XLSX)  Click here for additional data file
Genes (559): ABCB4, ACKR2, ADAM8, ADCY6, ADORA3, AHI1, AIRE, ANG, ANGPTL4, AP2M1, APP, AQP5, AR, AREG, ARHGAP21, ARL5B, ASCL2, ASS1, ATG7, ATP1B1, ATP1B3, ATP2B2, ATP6V0C, ATP8A2, ATXN3, AVP, BAK1, BCL6, BCOR, BHLHE40, BICD2, BLM, BPIFA1, BRCA1, BRD2, BTK, C1GALT1, C5, CAMK4, CAMP, CARD9, CBX5, CD24, CD27, CD28, CD300LF, CD40, CD40LG, CD69, CD79A, CD79B, CDC73, CEBPA, CEBPB, CEBPE, CELA2A, CERK, CFLAR, CGAS, CHRD, CHRNA7, CHUK, CITED2, CLCA1, CLDN7, CLEC12A, CLEC2A, CLUH, CNOT7, CNR1, COL3A1, COL5A1, COLEC12, COPA, CREB1, CREBBP, CRKL, CSF1, CSF3, CTCF, CTNNB1, CTR9, CTSG, CUEDC2, CX3CL1, CXCL3, CXCR2, DAB2, DCTN4, DDX4, DDX43, DEPTOR, DHX9, DNAJB4, DNASE2, DNM2, DNMT3B, DOCK8, DPP4, DPPA3, DUSP1, DUSP11, EBF1, EBI3, ECSIT, EFNA1, EIF2AK2, EIF4B, EIF4EBP1, EIF4EBP2, ELAVL1, ELOA, EN2, ENAH, EOMES, EPAS1, EPHA4, ESR1, ESR2, ESRRB, EYA4, EZH2, F5, FABP5, FADD, FANCC, FAS, FBXO44, FCER1G, FCGR2A, FCGR2B, FICD, FLT3, FOS, FOXA1, FSCN1, FZD9, GAB2, GAB3, GABPA, GAPDH, GCN1, GFRA2, GGT1, GIP, GLIS2, GNA14, GNAI3, GNAQ, GNAZ, GPER1, GPR17, GSTO1, H1-3, H4C3, HAVCR1, HDAC11, HDAC3, HDAC4, HERC5, HIF1A, HLA-B, HMGB1, HMGN1, HMGXB4, HNRNPL, HRH3, HSF5, HSPA5, HVCN1, IFI16, IFIH1, IFIT1, IFIT1B, IFIT2, IFNA10, IFNA14, IFNA16, IFNA17, IFNA2, IFNA21, IFNA4, IFNA5, IFNA6, IFNA7, IFNA8, IFNAR1, IFNAR2, IFNB1, IFNE, IFNG, IFNGR1, IFNK, IFNL1, IFNL2, IFNL3, IFNL4, IFNLR1, IFNW1, IGF1, IKBKB, IKBKE, IKBKG, IKZF1, IKZF3, IL10, IL10RA, IL12A, IL12B, IL12RB1, IL13, IL15, IL17A, IL18, IL1A, IL1B, IL1RN, IL2, IL21, IL24, IL27, IL27RA, IL2RG, IL33, IL37, IL4, IL6, ILF3, INSL5, INSM1, INTS11, IRAK1, IRAK4, IRF1, IRF2, IRF3, IRF4, IRF5, IRF7, IRF8, IRF9, IRGM, ISG15, ITGAM, ITGB2, IVNS1ABP, JAK1, JAK2, KAT2B, KCNIP2, KDM1A, KDM4A, KDM6A, KHDRBS2, KIT, KITLG, KL, KLF12, KLF3, KLF7, KLF8, KPNA1, KPNA2, KRAS, LAMA5, LBP, LDB1, LDLRAP1, LILRB4, LMNA, LMO2, LRBA, LRRC8A, LRRC8E, MAOB, MAP2K3, MAP2K4, MAP2K6, MAP2K7, MAP3K7, MAP4K1, MAPK1, MAPK9, MAPKAP1, MAPT, MAVS, MAZ, MED6, MEF2A, MID2, MKNK1, MKNK2, MLC1, MLLT3, MLST8, MRC1, MSC, MSR1, MUC1, MYBPC3, MYC, MYD88, MYH6, MYOD1, NACC1, NAMPT, NCF1, NCOA2, NCOR1, NDRG1, NEIL2, NEK7, NELFB, NF2, NFAT5, NFATC2, NFE2L2, NFIA, NFIB, NFIX, NFKB1, NFKBIA, NGLY1, NKX2-3, NLRC5, NLRP11, NLRX1, NMRAL1, NONO, NOS2, NPC2, NPLOC4, NR1H2, NR1H3, NR3C1, NRAS, NRG1, NRXN1, NSD2, NUDT21, OASL, ORM1, ORMDL3, OSCAR, OSM, OSMR, PAF1, PARP1, PARP14, PARP9, PCBP2, PDE4B, PDLIM2, PF4, PGF, PGR, PIK3CG, PIK3R1, PIK3R2, PKD1, PLAAT4, PLCG2, PLK1, PLK2, PLK4, PLP1, PML, PNPT1, POLDIP3, POSTN, POU2AF1, PPP4C, PRDM1, PRDM16, PRDM5, PRIMA1, PRKAA2, PRKCA, PRKCD, PRKCI, PRL, PTGER4, PTGES2, PTGS1, RABGEF1, RACK1, RAG1, RAG2, RARA, RARB, RBM5, RC3H1, RDH8, REL, RELA, RIGI, RNASE1, RNASE2, RNASEH2A, RNASEH2B, RNASEL, RNF125, RNF152, RNF216, RORA, RORC, RPL19, RPS6KB1, RPS6KB2, RPSA, RUBCN, RUNX1, RYR3, S100A8, S100A9, SAA1, SAFB, SAMHD1, SAMSN1, SASH1, SATB1, SATB2, SCARA3, SCARA5, SCNN1B, SENP3, SERPINB4, SFTPA1, SFTPC, SGK1, SGPL1, SHARPIN, SIRT1, SIRT2, SLC12A2, SLC15A4, SMARCA4, SMARCB1, SMYD5, SNAP91, SNCA, SOCS1, SOCS3, SOD1, SOX11, SOX2, SP1, SP110, SP3, SPI1, SPIN1, SPINDOC, SPRY1, SPRY4, SQSTM1, SRCAP, SRPK1, ST8SIA2, ST8SIA4, STAT1, STAT2, STAT3, STAT4, STAT6, STING1, SUMO1, SUMO2, SUMO3, SYK, SYVN1, TAB1, TAC1, TAP1, TASL, TBK1, TCF3, TCF4, TERT, TET2, TET3, TFPI2, TGFA, TGFB1, TGM2, THPO, TICAM1, TICAM2, TIMP3, TLR2, TLR3, TLR4, TLR5, TLR7, TLR8, TLR9, TMPO, TNF, TNFSF10, TNFSF14, TNK1, TP53, TRADD, TRAF2, TRAF3, TREM1, TREX1, TRIM13, TRIM14, TRIM21, TRIM24, TRIM32, TRIM36, TRIM37, TRIM38, TRIM5, TRIM50, TRIM58, TRIM66, TRIM67, TRIM8, TRIM9, TRPC6, TSC2, UBA7, UBE2I, UBE2L6, UCP1, UFD1, UPK2, UPK3A, USP13, USP18, USP21, USP22, VCAN, WT1, WWTR1, YAP1, YBX1, YOD1, YTHDC1, ZBED2, ZBP1, ZBTB10, ZBTB48, ZBTB7A, ZC3H12C, ZDHHC15, ZDHHC5, ZDHHC9, ZFP91, ZMPSTE24, ZNF106, ZNF395, ZNF524, ZNF536, ZNF598, ZNF622, ZNF710

Column: ppat.1010867.s017.xlsx-S7_File_sheet_J-Upstream_Regulator
Caption: and 4 dpi showed a negative z-score for tocilizumab (Fig 4C, Biological drug; and **S7 File**)  Upstream Regulator annotations enriched in DEG lists.(XLSX)  Click here for additional data file
Genes (2250): A2M, ABCA1, ABCA4, ABCB4, ABCC1, ABCC8, ABCG1, ABL1, ACACA, ACE, ACE2, ACKR2, ACKR3, ACLY, ACOD1, ACOX1, ACSL4, ACTB, ACTL6A, ACTN4, ACVR1, ACVR1C, ACVR2A, ACVRL1, ADA, ADAM10, ADAM12, ADAM15, ADAM17, ADAMTS12, ADAMTS18, ADCY7, ADCYAP1, ADGRF5, ADIPOQ, ADIPOR1, ADM, ADM2, ADORA2A, ADORA2B, ADORA3, ADRA1B, ADRB2, ADRB3, AEBP1, AFP, AGER, AGT, AGTR1, AGTR2, AGTRAP, AHI1, AHR, AIM2, AIMP1, AIMP2, AIP, AIRE, AKT1, AKT2, AKT3, ALB, ALDH1A2, ALDH2, ALK, ALKBH1, ALKBH7, ALOX12, ALOX15, ALOX5, AMBRA1, AMH, ANGPT1, ANGPT2, ANGPTL4, ANKRD17, ANKRD42, ANPEP, ANTXR2, ANXA1, ANXA2, ANXA7, APC, APEX1, APLN, APOA1, APOA4, APOC1, APOE, APOH, APP, AQP1, AQP7, AR, AREG, ARF6, ARG1, ARHGAP21, ARHGAP31, ARHGAP5, ARHGDIA, ARHGDIG, ARID1A, ARID5A, ARL5B, ARNT, ARNT2, ARRB1, ARRB2, ASAH1, ASXL1, ASXL2, ATF1, ATF2, ATF3, ATF4, ATF6, ATG16L1, ATG5, ATG7, ATIC, ATM, ATP1B1, ATP2B2, ATP6AP2, ATP7B, ATP8A2, ATR, ATXN3, AURKA, AURKB, AVP, AXIN1, AXL, AZGP1, B2M, B3GNT2, B4GALNT1, B4GALT6, BACE1, BACH1, BACH2, BAG1, BAG2, BAHCC1, BAK1, BAP1, BAX, BCAP31, BCL10, BCL11B, BCL2, BCL2L1, BCL2L11, BCL3, BCL6, BCOR, BDKRB2, BDNF, BECN1, BEX2, BGLAP, BGN, BHLHE40, BICD2, BID, BIN1, BIRC2, BIRC3, BLACAT1, BLVRA, BMAL1, BMI1, BMP10, BMP15, BMP2, BMP4, BMP6, BMP7, BMPER, BMPR2, BMX, BNIP3L, BPIFA1, BPIFB1, BRAF, BRCA1, BRD2, BRD4, BRD7, BSG, BTC, BTG2, BTK, BTNL2, BTRC, C1QA, C1QBP, C1QTNF1, C3, C3AR1, C5, C5AR1, C5AR2, C6, C7, C9, C9orf72, CA4, CA9, CAB39L, CABIN1, CALCA, CALR, CAMK4, CAMP, CAPN3, CARD11, CARD9, CARM1, CASP1, CASP3, CASP4, CASP8, CASR, CASZ1, CAT, CAV1, CAVIN1, CBFA2T3, CBFB, CBL, CBLB, CBLC, CBX3, CBX5, CBX7, CCDC88A, CCK, CCL11, CCL19, CCL2, CCL21, CCL3, CCL3L3, CCL4, CCL5, CCN1, CCN2, CCN3, CCN4, CCN5, CCND1, CCNE1, CCNK, CCR1, CCR2, CCR5, CCR6, CD14, CD163, CD180, CD19, CD2, CD200, CD200R1, CD209, CD24, CD244, CD247, CD274, CD28, CD300LF, CD36, CD38, CD3E, CD4, CD40, CD40LG, CD44, CD46, CD47, CD48, CD5, CD53, CD5L, CD69, CD80, CD81, CD86, CD9, CDC42, CDC73, CDH1, CDH11, CDK1, CDK19, CDK2, CDK5, CDK5R1, CDK8, CDK9, CDKN1A, CDKN1B, CDKN2A, CDKN2B, CDON, CDX1, CDX2, CEACAM1, CEBPA, CEBPB, CEBPD, CEBPE, CERS5, CETP, CFB, CFLAR, CFTR, CGA, CGAS, CHADL, CHD1, CHD4, CHEK1, CHEK2, CHRM1, CHRNA1, CHRNA7, CHUK, CIDEC, CIITA, CIP2A, CISH, CITED2, CKAP2L, CLCA2, CLCN5, CLDN1, CLDN7, CLEC10A, CLEC11A, CLEC12A, CLEC14A, CLEC1B, CLEC2A, CLEC4E, CLEC4G, CLEC7A, CLIC4, CLIP1, CLOCK, CLPP, CLTC, CLU, CLUH, CNGA3, CNOT3, CNOT7, CNR1, CNR2, CNTF, COL17A1, COL18A1, COL1A1, COL2A1, COL4A3, COL5A1, COL6A1, COL9A1, COLQ, COMMD1, COMMD3-BMI1, COP1, COPA, COPS5, CORT, CPT1B, CPXM1, CR1L, CR2, CRBN, CREB1, CREB3, CREB3L1, CREB3L2, CREBBP, CREBZF, CREM, CRH, CRKL, CRP, CRTC1, CRY2, CSDE1, CSF1, CSF1R, CSF2, CSF2RA, CSF2RB, CSF3, CSK, CSNK1A1, CSNK2A1, CSNK2B, CST5, CTBP1, CTCF, CTDSP1, CTF1, CTH, CTLA4, CTNNB1, CTNNBIP1, CTSB, CTSC, CTSE, CTSG, CTSK, CTSS, CTSZ, CTTN, CUL3, CUL4B, CUL7, CUX1, CX3CL1, CX3CR1, CXCL1, CXCL10, CXCL12, CXCL16, CXCL2, CXCL3, CXCL5, CXCL6, CXCL8, CXCR2, CXCR3, CXCR4, CYB561A3, CYB5R4, CYBA, CYBB, CYLD, CYP19A1, CYP1A1, CYP1A2, CYP1B1, CYP27B1, CYP2E1, CYP2J2, CYP7A1, DAB2IP, DACH1, DAG1, DAP3, DBI, DCAF1, DCN, DDB2, DDIT3, DDIT4, DDR1, DDR2, DDX17, DDX3X, DDX5, DEF6, DEPTOR, DGCR8, DGKZ, DHX9, DIABLO, DICER1, DIO2, DIO3, DKC1, DKK1, DKK2, DLG1, DLK1, DLL4, DLX3, DMD, DMP1, DNAH8, DNAJB6, DNASE2, DNMT1, DNMT3A, DNMT3B, DOCK8, DOK1, DPP4, DRD1, DRD2, DRD5, DSCAM, DSCAML1, DSP, DTX1, DUOX1, DUSP1, DUSP11, DUSP14, DUSP5, DUX4, DYRK1A, DYSF, E2F1, E2F2, E2F3, E2F4, E2F6, E2F8, EBF1, EBI3, ECM1, ECSIT, EDN1, EDN3, EDNRA, EEF1A2, EFNA1, EFNA2, EFNA3, EFNA4, EFNA5, EGF, EGFL7, EGFR, EGLN1, EGLN3, EGR1, EGR2, EGR3, EHF, EHMT1, EIF2AK1, EIF2AK2, EIF2AK3, EIF2AK4, EIF2S1, EIF3E, EIF4E, EIF4EBP1, EIF4EBP2, EIF4G1, EIF4G2, ELANE, ELAVL1, ELF1, ELF3, ELF4, ELK1, ELK3, ELL2, ELN, ELOVL2, ELOVL3, ELOVL5, EMD, ENG, ENPP2, ENTPD1, EOMES, EP300, EP400, EPAS1, EPCAM, EPHA2, EPHB1, EPHB2, EPHB4, EPHB6, EPHX2, EPO, EPRS1, ERBB2, ERBB3, ERBB4, EREG, ERF, ERG, ERN1, ERN2, ERVW-1, ESR1, ESR2, ESRP1, ESRRA, ESRRB, ESRRG, ETS1, ETS2, ETV1, ETV4, ETV5, EWSR1, EXT1, EZH2, EZR, F10, F2, F2R, F2RL1, F2RL3, F3, F7, FAAH, FABP1, FABP4, FABP5, FADD, FANCC, FANCD2, FAS, FASLG, FAT1, FBN1, FBXO32, FBXO42, FBXO44, FBXW7, FCER1A, FCER1G, FCER2, FCGR1A, FCGR2A, FCGR2B, FCMR, FEM1A, FEV, FFAR3, FGF1, FGF10, FGF18, FGF19, FGF2, FGF21, FGF3, FGF7, FGF8, FGFR1, FGFR2, FGFR3, FGFR4, FH, FHIT, FHL2, FKBP10, FKBP4, FKBP5, FLCN, FLI1, FLT1, FLT3, FLT3LG, FLT4, FMR1, FN1, FOS, FOSB, FOSL1, FOSL2, FOXA1, FOXA2, FOXC2, FOXF1, FOXF2, FOXL2, FOXM1, FOXN3, FOXO1, FOXO3, FOXO4, FOXP1, FOXP3, FOXQ1, FPR2, FSHB, FSHR, FST, FSTL1, FTH1, FTO, FUS, FYB1, FYN, FZD7, FZD8, FZD9, G6PC3, G6PD, GAB1, GAB2, GABARAP, GABARAPL1, GABARAPL2, GABPA, GABPB1, GADD45G, GADD45GIP1, GALNT6, GAPDH, GAS2L3, GAS6, GAST, GATA1, GATA2, GATA3, GATA4, GATA6, GCG, GCH1, GCLC, GDF11, GDF15, GDF2, GDF9, GDNF, GFAP, GFI1, GFI1B, GH1, GHR, GHRHR, GHSR, GIP, GJA1, GLI1, GLI2, GLI3, GLIS2, GMNN, GNA12, GNA13, GNAI2, GNAI3, GNAQ, GNAS, GNE, GNL1, GNL3, GNRH1, GNRH2, GPAT4, GPBAR1, GPER1, GPI, GPR132, GPR183, GPR37, GPR84, GPRC6A, GPS2, GPX1, GPX4, GPX5, GPX8, GRB10, GRB2, GREM1, GRHL2, GRIN3A, GRK2, GRN, GRP, GSK3A, GSK3B, GSN, GSR, GSTK1, GSTO1, GTF2I, H1-2, H1-6, H2AX, H2AZ1, HAND2, HAVCR1, HAVCR2, HBB, HBEGF, HBP1, HCAR1, HCAR2, HDAC1, HDAC11, HDAC2, HDAC3, HDAC4, HDAC5, HDAC6, HDAC7, HDAC8, HDC, HECTD3, HELLS, HEXIM1, HEY1, HEY2, HFE, HGF, HHEX, HIC1, HIF1A, HIF1AN, HIF3A, HINT1, HIPK2, HLA-A, HLA-G, HLX, HMGA1, HMGA2, HMGB1, HMGB2, HMGXB4, HMMR, HMOX1, HNF1A, HNF1B, HNF4A, HNRNPA1, HNRNPA2B1, HNRNPAB, HNRNPK, HNRNPU, HOXA10, HOXA3, HOXA4, HOXA5, HOXA7, HOXA9, HOXB13, HOXB4, HOXB5, HOXC6, HOXC8, HOXD10, HOXD3, HPGDS, HPSE, HR, HRAS, HRG, HRH3, HSD11B1, HSD11B2, HSF1, HSF2, HSP90AA1, HSP90AB1, HSP90B1, HSPA5, HSPA9, HSPB1, HSPB8, HSPD1, HSPG2, HTATIP2, HTR7, HTT, HUWE1, IAPP, ICAM1, ICOS, ID1, ID2, ID3, IDH1, IDO1, IFI16, IFIH1, IFIT2, IFNA10, IFNA14, IFNA16, IFNA17, IFNA2, IFNA21, IFNA4, IFNA5, IFNA6, IFNA7, IFNA8, IFNAR1, IFNAR2, IFNB1, IFNE, IFNG, IFNGR1, IFNK, IFNL1, IFNL2, IFNL3, IFNL4, IFNW1, IFRD1, IFT57, IFT88, IGBP1, IGF1, IGF1R, IGF2, IGF2BP1, IGFBP1, IGFBP2, IGFBP3, IGFBP5, IHH, IKBIP, IKBKB, IKBKE, IKBKG, IKZF1, IKZF2, IKZF3, IL10, IL10RA, IL11, IL11RA, IL12A, IL12B, IL12RB2, IL13, IL15, IL15RA, IL16, IL17A, IL17C, IL17F, IL17RA, IL17RD, IL18, IL18R1, IL19, IL1A, IL1B, IL1R1, IL1R2, IL1RAP, IL1RN, IL2, IL21, IL22, IL22RA2, IL23A, IL24, IL25, IL26, IL27, IL27RA, IL2RA, IL2RB, IL2RG, IL3, IL31, IL32, IL33, IL33R, IL36A, IL36B, IL36G, IL36R, IL37, IL4, IL4I1, IL4R, IL5, IL6, IL6R, IL6ST, IL7, IL7R, IL9, ILF3, ILK, ING1, ING4, INHA, INHBA, INHBB, INPP5D, INS, INSIG1, INSIG2, INSR, IPMK, IQGAP2, IRAK1, IRAK2, IRAK3, IRAK4, IREB2, IRF1, IRF2, IRF3, IRF4, IRF5, IRF6, IRF7, IRF8, IRF9, IRGM, IRS1, IRS2, ISG15, ISLR, ITCH, ITGA1, ITGA11, ITGA4, ITGA5, ITGA6, ITGA9, ITGAL, ITGAM, ITGAV, ITGB1, ITGB2, ITGB3, ITGB4, ITGB6, ITIH1, ITK, ITPR2, JAG1, JAG2, JAK1, JAK2, JAK3, JARID2, JUN, JUNB, JUND, JUP, KAT2A, KAT2B, KAT6A, KCNJ10, KCNK9, KCNN4, KCTD11, KDM1A, KDM2B, KDM3A, KDM3B, KDM4A, KDM4D, KDM5A, KDM5B, KDM6A, KDM6B, KDM8, KDR, KEAP1, KISS1, KISS1R, KIT, KITLG, KL, KLF1, KLF10, KLF11, KLF15, KLF2, KLF3, KLF4, KLF5, KLF6, KLF7, KLF9, KLK5, KLKB1, KLRB1, KLRD1, KMT2A, KMT2D, KMT5B, KNG1, KPNA2, KRAS, KRIT1, KRT17, KRT19, L2HGDH, LAIR1, LAMA5, LAMC1, LAMTOR1, LARP1, LASP1, LAT, LATS1, LATS2, LBP, LCK, LCN2, LCP2, LDB1, LDHB, LDLR, LECT2, LEF1, LEP, LEPR, LGALS1, LGALS3, LGALS3BP, LGALS8, LGALS9, LGR4, LGR5, LHX2, LIF, LILRA2, LILRB1, LILRB4, LIMS1, LIN28A, LIN28B, LIN9, LIPE, LIPG, LITAF, LLGL2, LMNA, LMNB1, LMO2, LMX1B, LONP1, LOX, LOXL1, LPA, LPAR1, LPIN1, LPL, LRBA, LRP1, LRP5, LRP6, LRPAP1, LRPPRC, LRRC32, LTA, LTB, LTBR, LTF, LUM, LY6E, LY6K, LY86, LY96, LYL1, LYN, MACROH2A1, MAF, MAFB, MAFF, MAFG, MAFK, MALT1, MAML1, MAOA, MAP2K1, MAP2K2, MAP2K3, MAP2K4, MAP2K5, MAP2K6, MAP2K7, MAP3K1, MAP3K11, MAP3K12, MAP3K14, MAP3K2, MAP3K3, MAP3K4, MAP3K5, MAP3K7, MAP3K8, MAPK1, MAPK10, MAPK11, MAPK13, MAPK14, MAPK3, MAPK7, MAPK8, MAPK8IP1, MAPK9, MAPKAP1, MAPKAPK2, MAPKAPK3, MAPT, MARCHF2, MARCHF3, MARCO, MARK2, MAS1, MASTL, MAVS, MAX, MAZ, MBD2, MBNL1, MBOAT7, MBP, MBTD1, MC1R, MCAM, MCL1, MDGA2, MDK, MDM2, MDM4, MECOM, MECP2, MED1, MED12, MED13, MED16, MEF2A, MEF2C, MEF2D, MEIS1, MEIS2, MEMO1, MEN1, MEOX2, MERTK, MESP1, MET, METTL14, METTL3, MEX3A, MFAP2, MFAP5, MFN2, MGAT1, MGAT3, MGAT5, MGLL, MIA, MICU1, MIF, MITF, MKNK1, MLANA, MLXIPL, MMP1, MMP11, MMP12, MMP14, MMP2, MMP3, MMP8, MMP9, MNT, MOG, MOGAT1, MRTFA, MRTFB, MS4A1, MSC, MSI2, MSR1, MST1, MST1R, MSTN, MSX1, MSX2, MTA1, MTDH, MTOR, MTUS1, MUC1, MUC4, MVP, MXD1, MXI1, MYB, MYBL2, MYC, MYCL, MYCN, MYD88, MYF6, MYH10, MYOC, MYOCD, MYOD1, MYOG, MYRF, MYT1, MYZAP, N4BP1, NAALADL2, NAB2, NACC1, NAE1, NAMPT, NANOG, NBEAL2, NCAM1, NCF1, NCF4, NCK1, NCOA1, NCOA2, NCOA3, NCOA4, NCOR1, NCOR2, NCR1, NCR2, NCR3, NCSTN, NDFIP1, NDRG1, NDUFA13, NEDD9, NEIL2, NEK6, NELFA, NELFB, NELFCD, NELFE, NET1, NEU3, NEUROG1, NF1, NF2, NFAT5, NFATC1, NFATC2, NFATC3, NFATC4, NFE2L1, NFE2L2, NFIA, NFIL3, NFIX, NFKB1, NFKB2, NFKBIA, NFKBIB, NFKBIE, NFKBIZ, NFU1, NFYA, NGF, NGFR, NGLY1, NHERF1, NKRF, NKX2-1, NKX2-3, NKX2-5, NLRC5, NLRP12, NLRP3, NLRX1, NME1, NMU, NOD1, NOD2, NODAL, NOG, NONO, NOS1, NOS2, NOS3, NOSTRIN, NOTCH1, NOTCH2, NOTCH3, NOTCH4, NOX1, NOX4, NPC1, NPC2, NPM1, NPPA, NPPB, NPPC, NPR1, NPY, NQO1, NR0B2, NR1D1, NR1H2, NR1H3, NR1H4, NR1I2, NR1I3, NR3C1, NR3C2, NR4A1, NR4A2, NR4A3, NR5A2, NRAS, NREP, NRF1, NRG1, NRIP1, NRL, NRP1, NSUN3, NSUN6, NT5E, NTF3, NTN1, NTRK1, NTRK2, NTS, NUCLEOLIN, NUDT16L1, NUMB, NUMBL, NUP62, NUPR1, OCLN, ODC1, OGA, OGG1, OGT, OLR1, ONECUT1, OPA1, OPRM1, ORAI1, ORM1, ORMDL3, OSCAR, OSM, OSMR, P2RX4, P2RX7, P2RY2, P2RY4, P2RY6, PA2G4, PACS1, PADI2, PAEP, PAF1, PAK1, PAK2, PAK4, PARG, PARK7, PARP1, PARP14, PARP9, PARPBP, PAWR, PAX1, PAX3, PAX5, PAX6, PAX7, PAX8, PBX3, PCBP2, PCDH11Y, PCGF2, PCK1, PCLAF, PCM1, PCSK1, PCSK9, PCYT1A, PDCD1, PDCD4, PDE4B, PDE4D, PDE5A, PDGFB, PDGFC, PDGFRA, PDK2, PDK4, PDLIM2, PDPK1, PDX1, PEBP1, PECAM1, PELI1, PELP1, PEMT, PER1, PF4, PFKFB3, PGF, PGR, PHB1, PHF10, PHF12, PHLPP1, PHLPP2, PI3, PIAS1, PIAS2, PIAS3, PIAS4, PIEZO1, PIK3CA, PIK3CB, PIK3CD, PIK3CG, PIK3R1, PIK3R2, PILRB, PIM1, PIM2, PIM3, PIN1, PINK1, PITHD1, PITX2, PKD1, PKM, PKNOX1, PKNOX2, PKP2, PLA2G10, PLA2G2A, PLA2G2D, PLA2G2E, PLA2G4A, PLA2G6, PLA2G7, PLA2R1, PLAAT4, PLAG1, PLAGL1, PLAGL2, PLAT, PLAU, PLAUR, PLCB1, PLCB3, PLCE1, PLCG1, PLCG2, PLD1, PLG, PLIN1, PLIN2, PLIN5, PLK1, PLK2, PLK4, PLP1, PML, PNN, PNPLA2, PNPLA8, PNPT1, POLR2M, POMC, POMGNT1, PON1, POR, POSTN, POU2AF1, POU2F1, POU2F2, POU4F1, POU5F1, PPARA, PPARD, PPARG, PPARGC1A, PPARGC1B, PPBP, PPIF, PPM1A, PPM1B, PPP1CA, PPP1R13L, PPP1R15A, PPP1R15B, PPP1R1B, PPP2CA, PPP2R5C, PPP3CA, PPP3CB, PPP3R1, PPP5C, PPRC1, PPT1, PRAME, PRDM1, PRDM16, PRDM5, PRDX1, PRF1, PRKAA1, PRKAA2, PRKACA, PRKAR1A, PRKAR2B, PRKCA, PRKCB, PRKCD, PRKCE, PRKCH, PRKCI, PRKCQ, PRKCZ, PRKD1, PRKDC, PRKG1, PRKN, PRL, PRMT1, PRMT5, PRNP, PROC, PROCR, PROKR1, PROM1, PRTN3, PSEN1, PSEN2, PSMB10, PSMB11, PSMB8, PSMB9, PSMD10, PSME3, PTAFR, PTBP1, PTBP3, PTCD1, PTCH1, PTEN, PTGDR2, PTGER2, PTGER4, PTGES, PTGFR, PTGIR, PTGIS, PTGS1, PTGS2, PTH, PTH1R, PTHLH, PTK2, PTK2B, PTP4A1, PTP4A3, PTPN1, PTPN11, PTPN22, PTPN3, PTPN6, PTPRC, PTPRJ, PTPRR, PTTG1, PTX3, PYCARD, QKI, RAB1B, RAB7B, RABL6, RAC1, RAC2, RACK1, RAD21, RAF1, RAG2, RALA, RALBP1, RANBP9, RAP1B, RAP1GDS1, RAPGEF3, RAPGEF4, RARA, RARB, RARG, RARRES2, RASGRF1, RASGRP1, RASSF1, RASSF5, RB1, RB1CC1, RBCK1, RBL1, RBL2, RBM5, RBP3, RBP4, RBPJ, RC3H1, RCAN1, RDH8, REL, RELA, RELB, REN, RET, RETN, RETNLB, RGMB, RGS1, RGS10, RGS2, RGS4, RHO, RHOA, RHOB, RHOH, RICTOR, RIGI, RIPK1, RIPK2, RIPK3, RLIM, RLN2, RNASE1, RNASE2, RNASEL, RND3, RNF138, RNF152, RNF2, RNF20, RNF216, RNF31, RNF40, RNF41, ROCK1, ROCK2, ROR1, RORA, RORC, RPL13A, RPL22, RPS6KA3, RPS6KA4, RPS6KA5, RPS6KB1, RPS6KB2, RPSA, RPTOR, RSPO3, RTKN, RTN4, RUBCN, RUNX1, RUNX2, RUNX3, RUVBL1, RXFP2, RXRA, RXRB, RYR2, S100A4, S100A6, S100A8, S100A9, S100B, S1PR1, S1PR2, S1PR3, SAA1, SAFB, SAFB2, SAMHD1, SAMSN1, SARM1, SASH1, SATB1, SATB2, SAV1, SCAP, SCARB1, SCD, SCGB1A1, SCGB3A2, SCNN1A, SCUBE3, SCX, SDC1, SDCBP, SEL1L, SELE, SELENOS, SELL, SELP, SELPLG, SEMA7A, SENP1, SENP2, SENP3, SERPINA1, SERPINA3, SERPINA4, SERPINC1, SERPINE1, SERPINE2, SERPINF1, SERPINH1, SET, SETD2, SETD7, SF1, SFN, SFRP1, SFRP2, SFRP4, SFTPA1, SFTPD, SGCD, SGK1, SGPL1, SGPP1, SGPP2, SH2B3, SH3BP2, SH3KBP1, SH3RF1, SH3TC2, SHARPIN, SHC1, SHH, SIAH1, SIGIRR, SIM1, SIM2, SIN3A, SIRPA, SIRT1, SIRT3, SIRT6, SIX5, SKI, SKIL, SKP2, SLC13A1, SLC15A4, SLC16A2, SLC16A3, SLC22A5, SLC29A1, SLC2A1, SLC40A1, SLC4A1, SLC6A1, SLC7A2, SLC7A5, SLC9A1, SLPI, SMAD1, SMAD2, SMAD3, SMAD4, SMAD5, SMAD6, SMAD7, SMARCA2, SMARCA4, SMARCA5, SMARCB1, SMARCD3, SMARCE1, SMO, SMOC2, SMPD1, SMTNL1, SMURF1, SMURF2, SNAI1, SNAI2, SNCA, SOAT1, SOCS1, SOCS3, SOCS6, SOD1, SOD2, SOD3, SORT1, SOST, SOX1, SOX10, SOX11, SOX17, SOX18, SOX2, SOX3, SOX4, SOX5, SOX6, SOX7, SOX9, SP1, SP110, SP3, SPARC, SPATA2, SPDEF, SPHK1, SPHK2, SPI1, SPIB, SPINT1, SPINT2, SPP1, SPRR5, SPRY1, SPRY2, SPTLC2, SPZ1, SQSTM1, SRA1, SRC, SRD5A1, SREBF1, SREBF2, SRF, SRSF1, SRSF2, SRSF3, SS18, SSB, SSTR2, ST14, ST6GAL1, ST8SIA1, STAP2, STAT1, STAT2, STAT3, STAT4, STAT5A, STAT5B, STAT6, STAU1, STEAP3, STIM1, STING1, STK11, STK3, STK38, STK4, STK40, STMN1, STS, STUB1, STX11, SUCNR1, SULF2, SULT1E1, SUMO1, SUMO2, SUMO3, SUPT20H, SUV39H1, SUZ12, SYK, SYVN1, TAB1, TAC1, TAC4, TACR1, TAF4, TAF4B, TAL1, TANK, TAP1, TAPBP, TARDBP, TAS1R3, TASL, TBK1, TBX2, TBX21, TBX5, TBXT, TCF12, TCF3, TCF4, TCF7L1, TCF7L2, TCIM, TCL1A, TEAD1, TEAD2, TEAD3, TEAD4, TEK, TENM1, TERF2IP, TERT, TET1, TET2, TF, TFAP2A, TFAP2B, TFAP2C, TFAP4, TFDP1, TFE3, TFEB, TFF3, TFPI2, TFRC, TG, TGFA, TGFB1, TGFB1I1, TGFB2, TGFB3, TGFBR1, TGFBR2, TGFBR3, TGIF1, TGM2, THBS1, THBS2, THBS4, THPO, THRA, THRB, THY1, TIA1, TICAM1, TICAM2, TIFA, TIMP1, TIMP3, TINCR, TIPE2, TIRAP, TKT, TLR1, TLR2, TLR3, TLR4, TLR5, TLR6, TLR7, TLR8, TLR9, TLX1, TMBIM6, TMSB4X, TNC, TNF, TNFAIP2, TNFAIP3, TNFAIP6, TNFRSF10A, TNFRSF11A, TNFRSF11B, TNFRSF12A, TNFRSF13B, TNFRSF17, TNFRSF18, TNFRSF1A, TNFRSF1B, TNFRSF25, TNFRSF4, TNFRSF6B, TNFRSF8, TNFRSF9, TNFSF10, TNFSF11, TNFSF12, TNFSF13, TNFSF13B, TNFSF14, TNFSF15, TNFSF18, TNFSF4, TNFSF9, TNIP1, TNK1, TNNI3, TOB1, TOLLIP, TOP1, TP53, TP53BP2, TP63, TP73, TPH1, TRADD, TRAF1, TRAF2, TRAF3, TRAF3IP2, TRAF3IP3, TRAF4, TRAF5, TRAF6, TRAF7, TRAIP, TRAP1, TRB, TREM1, TREM2, TREX1, TRG, TRH, TRIB3, TRIM14, TRIM2, TRIM21, TRIM24, TRIM25, TRIM28, TRIM37, TRIM38, TRIM8, TRPC1, TRPM2, TRPS1, TRPV2, TRPV4, TSC1, TSC2, TSC22D3, TSHZ3, TSLP, TSPO, TUG1, TWIST1, TWIST2, TWNK, TXK, TXN, TXNIP, TXNRD1, TYK2, TYR, TYRO3, TYROBP, UACA, UBA1, UBA7, UBD, UBE2I, UBE3A, UCHL1, UCN, UCN2, UCP1, UCP2, UGCG, ULBP1, ULBP2, ULK4, UNC93B1, UPF1, UPF2, USF1, USF2, USP18, USP19, USP22, USP7, UXT, VASP, VAV1, VAV2, VAV3, VCAN, VCP, VDR, VEGFA, VEGFB, VGLL3, VHL, VIM, VIP, VIPAS39, VIPR1, VLDLR, VSIR, VTCN1, VTN, WAS, WBP2, WDR5, WDTC1, WNT1, WNT3, WNT3A, WNT5A, WNT5B, WNT7A, WT1, WWC1, WWOX, WWP2, WWTR1, XBP1, XCL1, XDH, XIAP, XRCC6, YAP1, YBX1, YOD1, YWHAQ, YWHAZ, YY1, ZAP70, ZBED2, ZBED6, ZBP1, ZBTB10, ZBTB16, ZBTB17, ZBTB20, ZBTB33, ZBTB48, ZBTB7A, ZBTB7B, ZC3H12A, ZC3H12C, ZC3H14, ZC3HAV1, ZDHHC2, ZEB1, ZEB2, ZFP36, ZFPM1, ZMIZ1, ZMPSTE24, ZMYND10, ZNF106, ZNF148, ZNF217, ZNF281, ZNF395, ZNF598
